Paper: PMC11371587
Gene lists read by software from the paper's tables and supplementary files (Rummagene). Names were converted to human gene symbols, whatever the organism studied; row order is not kept.

Column: Table_1.DOCX-0-Gene
Genes (41): CYB5R2 SIRT5 LRP1 LRP11 MAPK13 LGALS3 NDUFA5 GPD1 MAPKAPK2 NFKB2 LRRC25 MAP4K5 NDUFB7 PTPN6 LRP2BP LGALS3BP ADH4 SIRT1 LPL LPCAT2 LRPAP1 NCF2 NADK MAPK9 MAP3K5 LDLR ALDH3A1 OLR1 CD36 LPA FDX1 ADH1B MAP2K1 NDUFS6 DUOX2 LDLRAP1 LRP2 FDX2 MAP2K6 NFKB1 SIRT2

Column: Table_2.DOCX-0-Gene
Genes (13): LRP11 LRP2 LRP2BP LPCAT2 LDLRAP1 OLR1 LRPAP1 LPL LPA LRRC25 LRP1 LDLR CD36
